Paper: PMC3096761
Source: Rummagene, which extracts columns of genes from supplementary tables. Genes are given as human symbols even where the study used another organism, and not in the table's order.

Column: v1.xml-Table_1-Unnamed_2
Genes (12): BCOR, CCNA1, DUSP5, HES1, IL27RA, JUN, OLFML3, PLXNA1, SEMA3G, SERPINB1, SNAI2, UNC5B
